Paper: PMC7751464
Source: Rummagene, which extracts columns of genes from supplementary tables. Genes are given as human symbols even where the study used another organism, and not in the table's order.

Column: mmr-23-02-11768.nxml--A_Upregulated_genes
Caption: A2 (SAA2) and arachidonate 5-lipoxygenase activating protein (ALOX5AP), according to P-value are summarized in **Table I**  Top 10 significantly altered genesGene symbolOSMFSHRNLRP12LOC100996286LOC100131907CFAP61IL31SLC40A1CRXlnc-DFNA5-3B, Downregulated genesSAA2C3orf67ABCC6SLC38A4TTNALOX5APLOC101929689C1orf229AP1S2lnc-CBWD5-1
Genes (14): NLRP12 CRX ALOX5AP SAA2 ABCC6 SLC40A1 IL31 CFAP20DC CFAP61 AP1S2 SLC38A4 FSHR OSM TTN
